Paper: PMC11962344
Source: Rummagene, which extracts columns of genes from supplementary tables. Genes are given as human symbols even where the study used another organism, and not in the table's order.

Column: CHEM-31-e202403831-s001.pdf-1-S15
Genes (14): RPS25, RPS24, RPS16, RPS18, RPS27, RPS29, RPS15, RPS19, RPS21, RPS26, RPS23, RPS28, RPS17, RPS20
